Paper: PMC12154411
Gene lists read by software from the paper's tables and supplementary files (Rummagene). Names were converted to human gene symbols, whatever the organism studied; row order is not kept.

Column: ijms-26-04963.nxml-Table_1-Genes
Genes (11): DNMT1, DNMT3A, DNMT3B, GAPDH, PAX7, PSMA6, RPS6, TET1, TET2, TET3, TRDMT1
